Gene lists read by software from the paper's tables and supplementary files (Rummagene). Names were converted to human gene symbols, whatever the organism studied; row order is not kept.

Genes (5): GSDMB, GSDMA, GSDMC, GSDMD, GSDME
Column: biomolecules-14-00874.nxml-Table_1-GSMD_Family_Gene

Paper: PMC11274949
